Paper: PMC11003991 (part 1 of 3)
Gene lists read by software from the paper's tables and supplementary files (Rummagene). Names were converted to human gene symbols, whatever the organism studied; row order is not kept.

Column: 42003_2024_6066_MOESM5_ESM.xlsx-iMAD-iPSC_nodes-Unnamed_1
Genes (9): ALB, CCNA1, DHRS2, GABRB2, GSTM1, H2BC9, H4C4, PRSS1, TYROBP

Column: 42003_2024_6066_MOESM5_ESM.xlsx-iMAD-EB_nodes-Unnamed_1
Genes (134): ABLIM3, ACAT2, ACTC1, AHSG, AP2B1, APOA1, APOA4, APOC3, ATXN2L, BCL10, CACNA1I, CAV1, CDC42, CDCP1, CDKN1A, CDKN1B, CHCHD2, CLEC5A, CORO1C, CRB1, CUBN, DDX5, DEFA5, DHRS2, DLG3, EEF2K, EFNB1, EIF1B, EIF2B3, ELF3, F2, F7, FARSB, FGA, FN1, FTSJ1, GABBR1, GABRA1, GABRA2, GABRA3, GABRA4, GABRA6, GABRB1, GABRB3, GABRG1, GABRG2, GABRG3, GADD45A, H2AC17, H2AC21, H2BC21, H4C4, HCFC2, HDAC5, HDAC6, HDAC9, HP, HSPA1L, HSPA5, IL33, ITPR3, JUN, KCNMA1, KIR2DS2, KIR3DS1, KLRC2, KLRC3, KLRC4, KLRD1, KLRK1, KRT14, KRT16, KRT6A, KRT6B, KRT72, L3MBTL1, LCK, LIN37, LMO7, LYAR, MAGEB2, MAPT, MAX, MMP1, MYC, MYL11, MYO1A, MYO6, NCR2, NR1D1, ORM1, PAK1, PC, PDCD6, PDE4B, PHF20, PHLDA3, POLR2A, PPP2R5E, PPP3CA, PRKCB, PROCA1, RBP4, RPL21, RPS6KA5, RYR2, S100A9, SERPINA1, SERPINB8, SERTAD4, SFN, SIRPB1, SLC25A4, SMAD1, SPECC1, SPTAN1, SRGN, STOM, SVIL, TAB1, TF, TFAP2A, TGM4, TRAF6, TSC22D1, TUBA1A, TUBA4A, TUBB3, UNC79, USP9Y, VAV3, YBX1, YWHAG, ZAP70

Column: 42003_2024_6066_MOESM5_ESM.xlsx-iMAD-PC_nodes-Unnamed_1
Genes (467): AANAT, ABLIM1, ABRA, ACTA1, ACTG1, ADRB2, AGO4, AHCY, AHSG, AJUBA, AKAP1, AKAP5, AKT1, ALDH6A1, ANG, ANK1, ANKRD2, ANXA1, ANXA2, APCS, APOC1, APOE, APOF, APOH, AQP3, ARHGAP11A, ARHGAP27, ARHGDIA, ARHGDIG, ARHGEF5, ASH2L, ASIC2, ATF3, ATG5, ATXN1, AXL, B3GNT9, B4GALT1, BCAN, BCAR3, BCL2, BCL3, BIRC3, BRD2, BST1, C1QC, C1RL, CACNA2D2, CACNG2, CALB2, CAMSAP3, CARD14, CARD9, CASP5, CASR, CCL13, CCL2, CCL7, CCND3, CCS, CD22, CD36, CD3E, CD40, CD5, CD79A, CD8A, CDC20, CDH1, CDK9, CDX2, CDY1, CDYL, CHAT, CHCHD2, CIITA, CKB, CLMB, CMA1, CNN1, COL4A1, COMP, COPRS, CP, CSF3R, CSTF1, CTBP1, CTDP1, CTLA4, CTNNA1, CTRB1, CTSG, CXCR2, CYFIP1, CYP11A1, CYP19A1, DAPK3, DCXR, DDX3X, DDX5, DFFA, DHRS2, DHX58, DKC1, DMTN, DNAAF10, DNAAF5, DNAJB1, DNMT3A, DOCK8, DOK2, DRD4, E2F4, E2F5, EDAR, EDNRB, EEF1A2, EGFR, EIF2S2, EIF4A3, ELL3, EN1, EPB41L2, EPB42, EPHA2, EPHB2, EPOR, ERBB2, ERBB3, ERN1, ETS1, EXOC1, EXT2, F2RL1, F5, F9, FAM169A, FANCG, FCRL3, FGB, FGG, FOSL2, FOXL2, FTSJ1, GABBR2, GC, GCNT1, GGT1, GJA1, GJA3, GOLGA6L4, GP2, GP5, GPLD1, GRAP, GRB7, GRIN1, GRK1, GRPEL1, GSTK1, GSTM3, GUCA1A, H1-5, H2AC18, H2AC20, H2AC25, H2BC21, H2BC26, H2BC9, H4C4, HABP4, HCST, HDAC1, HDAC7, HEMGN, HGF, HIPK2, HLA-G, HNRNPCL1, HNRNPF, HOXA9, HSPA6, ICAM1, IGBP1, IGFBP1, IKBKG, IKZF1, IL2RB, INAVA, IRAK2, IRAK3, IRAK4, IRF5, IRS1, ISG15, ITGA2, ITGA2B, ITGA4, ITGB2, ITGB3, JDP2, KCNA4, KCNJ12, KCNJ2, KCNQ1, KDM4A, KDR, KIR2DL3, KLC3, KLC4, KLF4, KLK2, KLK3, KLK5, KPNA2, KPNB1, KPTN, KRT1, KRT14, KRT15, KRT2, KRT32, KRT35, KRT5, KRT82, KRT85, KRT9, KRTAP19-5, LAS1L, LCK, LDHA, LLGL1, LLGL2, LLPH, LRRFIP2, LST1, LXN, MAF, MAG, MAGED1, MAP2K1, MAP2K6, MAP3K1, MAP3K8, MAPK12, MAPK9, MAPKAPK5, MCF2L, MCF2L2, MED14, MED15, MED23, MED9, MEDAG, MICB, MIEF1, MLLT6, MMP14, MMP26, MMP7, MMP9, MPL, MPO, MRPS16, MS4A1, MS4A5, MST1R, MTNR1A, MUC13, MUC2, MXD1, MXRA5, MYBL1, MYBL2, MYCBP, MYH10, MYL12A, MYO1A, MYO1D, MYO3B, MYOD1, NAT10, NCF1, NCF2, NCKIPSD, NEFL, NEK6, NF2, NFKBIA, NGEF, NHERF2, NLGN3, NLRC3, NMRK2, NONO, NOS2, NOS3, NR2F2, NRGN, NT5DC2, NTRK2, NUP155, OR2T6, OR4C12, OR5H6, OR8D2, OSBPL3, OTUD4, PAG1, PAK6, PARD6B, PARP10, PCCB, PDCD7, PDLIM1, PDLIM5, PDRG1, PDS5A, PDZD11, PELI3, PFDN6, PFKFB2, PGAM5, PGK1, PHGDH, PHOX2A, PIM2, PINX1, PKLR, PKP1, PLAU, PLEKHA6, PNP, POLE, POLR2C, PPARGC1A, PPP1R3D, PRDX4, PRDX6, PRELP, PRKACA, PRKACB, PRKACG, PRKCD, PRKCQ, PRLR, PRTN3, PSAT1, PSMB4, PSMD12, PSTPIP1, PTPN3, PTPRF, RAB38, RAB5C, RAET1E, RANBP1, RASSF8, RBBP5, RBBP6, RCAN1, RCAN2, REEP3, RELB, RGS2, RHPN2, RIBC2, RIPK3, RMDN3, RPL23A, RPL27, RPS12, RPS16, RPS18, RPS2, RPS28, RRAD, RRS1, RUNX1, RXRA, S100A3, S100A7, S1PR1, SACK1C, SAMD4A, SCD, SCEL, SCGB1A1, SCN4A, SERPINA3, SERPINA5, SERPIND1, SERPINE1, SERPINF2, SETX, SH3BP4, SHROOM2, SIT1, SKA1, SLC25A10, SNX9, SOD2, SPHK1, SPI1, SPIB, SPTB, SPTSSA, ST18, STOM, SYN1, SYNGAP1, SYNPO, SYT6, TACO1, TAF1A, TAGLN, TAGLN2, TARS1, TCHP, TCOF1, TF, TFAP2A, TFPI, THBD, TIA1, TIAM1, TIFA, TIMP1, TK1, TLN2, TNFRSF19, TNFRSF1B, TNS3, TOB1, TPM1, TRADD, TRAF1, TRAK1, TRAT1, TRIM25, TRIM29, TRIP10, TRPM2, TTPAL, TTR, TUB, TUBA1C, TUBB4A, TUBB6, TXN, UBA1, UBAP2L, UCP2, UCP3, ULBP3, USF1, USP26, USP9Y, VAPB, VDR, VEGFA, VIM, WDR5, YARS1, ZBTB21, ZC3H18, ZNF512B

Column: 42003_2024_6066_MOESM6_ESM.xlsx-of_PC_nodes_from_iPSC_nodes-Numbers_of_PC_nodes_changed_at_PC_stage_from_iPSC_genes_connected_by_iMAD
Genes (9): ALB, CCNA1, DHRS2, GABRB2, GSTM1, H2BC9, H4C16, PRSS1, TYROBP

Column: 42003_2024_6066_MOESM6_ESM.xlsx-ALB-gene_symbol
Genes (282): AANAT, ABLIM1, ACTG1, AGO4, AHCY, AHSG, AKT1, ALB, ANKRD2, ANXA1, ANXA2, APCS, APOA1, APOA4, APOC1, APOC3, APOF, APOH, ARHGAP27, ARHGDIA, ARHGDIG, ASH2L, ATF3, ATXN1, ATXN2L, B3GNT9, BCAR3, BCL3, C1QC, C1RL, CACNA1I, CACNA2D2, CCS, CD22, CD36, CD79A, CDC42, CDCP1, CHCHD2, CKB, COMP, CP, CRB1, CTNNA1, CTSG, CUBN, CYFIP1, CYP11A1, CYP19A1, DAPK3, DDX3X, DDX5, DFFA, DHRS2, DNAAF10, DNAAF5, DNAJB1, DOCK8, EEF1A2, EEF2K, EGFR, EIF4A3, ELL3, EN1, EPB41L2, EPHA2, EPOR, ERBB2, ERN1, ETS1, EXT2, F2, F2RL1, F5, F7, F9, FAM169A, FGA, FGB, FGG, FN1, FOSL2, GABBR1, GABRB2, GC, GGT1, GOLGA6L4, GP5, GPLD1, GRPEL1, GSTK1, GSTM3, H2AC18, H2AC20, H2BC21, H2BC9, H4C16, HABP4, HCFC2, HDAC7, HGF, HNRNPCL1, HNRNPF, HOXA9, HP, HSPA5, ICAM1, IGFBP1, IKBKG, IRS1, ITGA2B, ITGA4, ITGB2, ITGB3, JDP2, JUN, KCNMA1, KLC3, KLC4, KLK3, KPNA2, KPNB1, KRT1, KRT14, KRT15, KRT16, KRT2, KRT32, KRT5, KRT6A, KRT6B, KRT72, KRT82, KRT85, KRT9, KRTAP19-5, LAS1L, LCK, LDHA, LLGL1, LLGL2, LRRFIP2, MAF, MAG, MAP2K1, MAP3K1, MAP3K8, MAPK12, MAPK9, MAPKAPK5, MCF2L, MCF2L2, MIEF1, MLLT6, MMP9, MPL, MPO, MTNR1A, MYCBP, MYH10, MYL12A, MYO1A, MYO1D, MYO3B, MYOD1, NAT10, NCF2, NCKIPSD, NEFL, NFKBIA, NGEF, NHERF2, NONO, OR2T6, OR4C12, OR5H6, OR8D2, ORM1, OSBPL3, PAK6, PARD6B, PC, PCCB, PDCD7, PDE4B, PDRG1, PFKFB2, PGAM5, PGK1, PHGDH, PHOX2A, PIM2, PKP1, PLAU, PPP1R3D, PRDX4, PRDX6, PRELP, PRKACA, PRKACB, PRKACG, PRKCD, PRKCQ, PRLR, PRTN3, PSMB4, PSMD12, PSTPIP1, PTPN3, RASSF8, RBBP5, RBBP6, RBP4, RELB, RIPK3, RMDN3, RPL21, RPL23A, RPL27, RPS12, RPS16, RPS18, RPS2, RPS28, RUNX1, RYR2, S100A7, S100A9, SACK1C, SAMD4A, SCGB1A1, SERPINA5, SERPIND1, SERPINE1, SERPINF2, SERTAD4, SETX, SH3BP4, SHROOM2, SKA1, SLC25A10, SPI1, SPIB, SRGN, ST18, STOM, SYNPO, TAGLN, TAGLN2, TCHP, TF, TFAP2A, TFPI, TGM4, THBD, TIAM1, TLN2, TNFRSF1B, TNS3, TPM1, TRADD, TRIM29, TRIP10, TSC22D1, TTPAL, TTR, TUBB4A, TXN, UBA1, UCP2, UCP3, UNC79, USP9Y, VAPB, VDR, VEGFA, VIM, WDR5, YBX1, YWHAG, ZBTB21, ZC3H18

Column: 42003_2024_6066_MOESM6_ESM.xlsx-CCNA1-gene_symbol
Genes (39): ACAT2, AKT1, ARHGDIA, ATG5, ATXN1, ATXN2L, CCNA1, CCND3, CDC20, CDKN1A, CDKN1B, CDX2, DAPK3, DDX3X, EPOR, GRPEL1, H2BC21, HNRNPF, KPNB1, KRT1, KRT14, KRT2, KRT32, KRT5, KRT85, KRT9, MPL, NHERF2, NMRK2, PCCB, PRDX4, PROCA1, S100A7, SKA1, STOM, TK1, TXN, UBA1, VIM

Column: 42003_2024_6066_MOESM6_ESM.xlsx-DHRS2-gene_symbol
Genes (121): ABLIM1, ACTG1, AGO4, AHCY, AKT1, ALDH6A1, ANKRD2, ANXA1, ANXA2, AXL, BCAR3, BCL3, CD3E, CD5, CD79A, CD8A, CDYL, CHCHD2, CKB, CSF3R, CTLA4, CTNNA1, DAPK3, DDX3X, DDX5, DHRS2, DOK2, EGFR, EIF4A3, ELL3, EPHA2, ERBB2, FARSB, GRAP, GRPEL1, GSTK1, GSTM3, H2AC18, H2AC20, H2BC9, H4C16, HABP4, HDAC1, HEMGN, HNRNPF, IKBKG, IL2RB, KIR2DL3, KPNA2, KPNB1, KRT1, KRT14, KRT2, KRT32, KRT5, KRT85, KRT9, LAX1, LCK, LDHA, LRRFIP2, MAP3K1, MCF2L2, MS4A1, MYCBP, MYH10, MYL12A, MYO1A, MYO3B, NAT10, NFKBIA, NONO, NR2F2, NT5DC2, OTUD4, PAG1, PCCB, PDCD7, PGAM5, PGK1, PHGDH, PINX1, PRDX4, PRDX6, PRKACA, PRKCD, PRKCQ, PTPRF, RBBP6, RIPK3, RPL23A, RPL27, RPS12, RPS16, RPS18, RPS28, S100A7, SIT1, SKA1, SLC25A10, SYNPO, TAGLN2, TCOF1, TFAP2A, TIA1, TOB1, TPM1, TRAF1, TRAT1, TRIM29, TUB, TUBA1A, TUBA1C, TUBB4A, TXN, UBA1, USP26, USP9Y, VEGFA, VIM, YBX1

Column: 42003_2024_6066_MOESM6_ESM.xlsx-GABRB2-gene_symbol
Genes (75): ABLIM1, ACTG1, ADRB2, AKAP5, ANXA2, APOC1, BCL2, CASR, CD5, CHAT, CLMB, DAPK3, DDX5, DRD4, EGFR, EIF4A3, GABBR1, GABBR2, GABRA1, GABRA2, GABRA3, GABRA4, GABRA6, GABRB1, GABRB2, GABRB3, GABRG1, GABRG2, GABRG3, GCNT1, GJA1, GRIN1, GSTM3, H2AC18, H2BC9, H4C16, HABP4, HNRNPF, ITGB2, KLK3, KRT1, KRT9, LRRFIP2, LST1, MYH10, MYL12A, MYO1A, MYO3B, NCF1, NONO, NRGN, OR2T6, OR8D2, PDLIM5, PHGDH, PPP3CA, PRKACA, PRKCB, PRKCD, RCAN1, RCAN2, RGS2, RPL23A, RPL27, RPS16, RPS18, RPS28, RRAD, SETX, SYNPO, SYT6, TIAM1, TLN2, TPM1, TTR

Column: 42003_2024_6066_MOESM6_ESM.xlsx-GSTM1-gene_symbol
Genes (182): ABLIM1, ABLIM3, ABRA, ACTA1, ACTC1, ACTG1, ADRB2, AGO4, AHCY, AKAP5, ALDH6A1, ANG, ANK1, ANXA1, ANXA2, AP2B1, ASH2L, B3GNT9, B4GALT1, BCAR3, BCL2, BRD2, CALB2, CAMSAP3, CDH1, CDY1, CHCHD2, CKB, CLMB, CNN1, COPRS, CORO1C, CTNNA1, CTSG, CXCR2, CYP11A1, CYP19A1, DAPK3, DDX3X, DDX5, DHRS2, DHX58, DMTN, DNAJB1, E2F4, E2F5, EEF1A2, EGFR, EIF4A3, ELL3, EPB41L2, EPB42, EPHA2, ERBB2, ERBB3, ERN1, EXOC1, FANCG, GC, GRIN1, GRPEL1, GSTK1, GSTM1, GSTM3, GUCA1A, H2AC18, H2AC20, H2BC9, H4C16, HDAC1, HNRNPF, HSPA1L, HSPA5, ICAM1, IKBKG, ITGB3, ITPR3, KDM4A, KPNA2, KPNB1, KPTN, KRT1, KRT14, KRT2, KRT32, KRT5, KRT85, KRT9, LCK, LDHA, LMO7, LRRFIP2, MAGED1, MAP2K1, MAP3K1, MAP3K8, MCF2L2, MPO, MS4A5, MTNR1A, MUC13, MUC2, MYBL1, MYBL2, MYCBP, MYH10, MYL12A, MYO1A, MYO3B, MYO6, NAT10, NEFL, NEK6, NFKBIA, NHERF2, NONO, NT5DC2, OTUD4, PCCB, PDCD6, PGAM5, PGK1, PHGDH, PIM2, PLEKHA6, PPP3CA, PRDX4, PRDX6, PRTN3, PSAT1, PSMB4, PSMD12, PSTPIP1, RBBP5, RCAN1, RCAN2, RELB, RIBC2, RIPK3, RPL21, RPL23A, RPL27, RPS12, RPS16, RPS18, RPS2, RPS28, S100A7, SKA1, SLC25A10, SLC25A4, SNX9, SPECC1, SPTAN1, SPTB, SPTSSA, SVIL, SYN1, SYNPO, TAF1A, TAGLN2, TCOF1, TF, TFAP2A, TNFRSF1B, TOB1, TPM1, TRADD, TRAF1, TRIM29, TRPM2, TUBA1C, TUBA4A, TUBB3, TUBB4A, TXN, UBA1, USP26, USP9Y, VAPB, VAV3, VIM

Column: 42003_2024_6066_MOESM6_ESM.xlsx-HIST1H2BF-gene_symbol
Genes (228): ABLIM1, ACTG1, AGO4, AHCY, AJUBA, AKAP1, AKT1, ALDH6A1, ANKRD2, ANXA1, ANXA2, APOC1, AQP3, ARHGAP11A, ARHGEF5, AXL, B3GNT9, BCAR3, BCL10, BCL3, BIRC3, BST1, CACNA2D2, CACNG2, CARD14, CARD9, CAV1, CD3E, CD40, CD5, CD79A, CD8A, CDCP1, CDYL, CHCHD2, CKB, CSF3R, CTLA4, CTNNA1, CTSG, CYP11A1, CYP19A1, DAPK3, DDX3X, DDX5, DHRS2, DKC1, DLG3, DNAJB1, DOK2, EDNRB, EEF1A2, EFNB1, EGFR, EIF2B3, EIF2S2, EIF4A3, ELF3, ELL3, EPHA2, EPHB2, ERBB2, ERN1, FARSB, GJA1, GJA3, GP2, GRAP, GRB7, GRIN1, GRK1, GRPEL1, GSTK1, GSTM3, H2AC17, H2AC18, H2AC20, H2AC21, H2BC9, H4C16, HABP4, HDAC1, HDAC7, HEMGN, HNRNPF, HSPA1L, HSPA5, ICAM1, IKBKG, IL2RB, IL33, IL33R, INAVA, IRS1, ISG15, KCNA4, KCNJ12, KCNJ2, KDR, KIR2DL3, KLK3, KPNA2, KPNB1, KRT1, KRT14, KRT15, KRT2, KRT32, KRT35, KRT5, KRT6A, KRT82, KRT85, KRT9, LAX1, LCK, LDHA, LLPH, LRRFIP2, LXN, LYAR, MAGEB2, MAP2K1, MAP3K1, MAP3K8, MAPK12, MCF2L2, MED23, MMP14, MPO, MS4A1, MST1R, MTNR1A, MYCBP, MYH10, MYL12A, MYO1A, MYO3B, NAT10, NFKBIA, NHERF2, NLGN3, NLRC3, NONO, NOS2, NOS3, NR2F2, NT5DC2, OR2T6, OR8D2, OSBPL3, OTUD4, PAG1, PCCB, PDCD7, PDZD11, PGAM5, PGK1, PHGDH, PKP1, PPP1R3D, PRDX4, PRDX6, PRKACA, PRKCD, PRKCQ, PRTN3, PSMB4, PSMD12, PTPN3, PTPRF, RBBP6, REEP3, RELB, RHPN2, RIPK3, RPL23A, RPL27, RPS12, RPS16, RPS18, RPS28, RRS1, S100A3, S100A7, S1PR1, SAMD4A, SCEL, SCN4A, SERPIND1, SETX, SFN, SH3BP4, SIT1, SKA1, SLC25A10, SYNGAP1, SYNPO, TAGLN2, TARS1, TCHP, TCOF1, TFAP2A, TIA1, TIAM1, TLN2, TNFRSF1B, TOB1, TPM1, TRADD, TRAF1, TRAT1, TRIM25, TRIM29, TTPAL, TTR, TUB, TUBA1A, TUBA1C, TUBB4A, TXN, UBA1, USP26, USP9Y, VAPB, VEGFA, VIM, YBX1

Column: 42003_2024_6066_MOESM6_ESM.xlsx-HIST1H2BH-gene_symbol
Genes (181): ABLIM1, ABLIM3, ABRA, ACTA1, ACTC1, ACTG1, ADRB2, AGO4, AHCY, AKAP5, ALDH6A1, ANG, ANK1, ANXA1, ANXA2, AP2B1, ASH2L, B3GNT9, B4GALT1, BCAR3, BCL2, BRD2, CALB2, CAMSAP3, CDH1, CDY1, CHCHD2, CKB, CLMB, CNN1, COPRS, CORO1C, CTNNA1, CTSG, CXCR2, CYP11A1, CYP19A1, DAPK3, DDX3X, DDX5, DHRS2, DHX58, DMTN, DNAJB1, E2F4, E2F5, EEF1A2, EGFR, EIF4A3, ELL3, EPB41L2, EPB42, EPHA2, ERBB2, ERBB3, ERN1, EXOC1, FANCG, GC, GRIN1, GRPEL1, GSTK1, GSTM3, GUCA1A, H2AC18, H2AC20, H2BC9, H4C16, HDAC1, HNRNPF, HSPA1L, HSPA5, ICAM1, IKBKG, ITGB3, ITPR3, KDM4A, KPNA2, KPNB1, KPTN, KRT1, KRT14, KRT2, KRT32, KRT5, KRT85, KRT9, LCK, LDHA, LMO7, LRRFIP2, MAGED1, MAP2K1, MAP3K1, MAP3K8, MCF2L2, MPO, MS4A5, MTNR1A, MUC13, MUC2, MYBL1, MYBL2, MYCBP, MYH10, MYL12A, MYO1A, MYO3B, MYO6, NAT10, NEFL, NEK6, NFKBIA, NHERF2, NONO, NT5DC2, OTUD4, PCCB, PDCD6, PGAM5, PGK1, PHGDH, PIM2, PLEKHA6, PPP3CA, PRDX4, PRDX6, PRTN3, PSAT1, PSMB4, PSMD12, PSTPIP1, RBBP5, RCAN1, RCAN2, RELB, RIBC2, RIPK3, RPL21, RPL23A, RPL27, RPS12, RPS16, RPS18, RPS2, RPS28, S100A7, SKA1, SLC25A10, SLC25A4, SNX9, SPECC1, SPTAN1, SPTB, SPTSSA, SVIL, SYN1, SYNPO, TAF1A, TAGLN2, TCOF1, TF, TFAP2A, TNFRSF1B, TOB1, TPM1, TRADD, TRAF1, TRIM29, TRPM2, TUBA1C, TUBA4A, TUBB3, TUBB4A, TXN, UBA1, USP26, USP9Y, VAPB, VAV3, VIM

Column: 42003_2024_6066_MOESM6_ESM.xlsx-HIST4H4-gene_symbol
Genes (204): ABLIM1, ABLIM3, ABRA, ACTA1, ACTC1, ACTG1, ADRB2, AGO4, AHCY, AKAP5, AKT1, ALDH6A1, ANG, ANK1, ANXA1, ANXA2, AP2B1, ASH2L, ATG5, B3GNT9, B4GALT1, BCAR3, BCL2, BCL3, CALB2, CAMSAP3, CDH1, CHCHD2, CIITA, CKB, CLMB, CNN1, CORO1C, CTBP1, CTNNA1, CTSG, CXCR2, CYP11A1, CYP19A1, DAPK3, DDX3X, DDX5, DHRS2, DHX58, DMTN, DNAJB1, E2F4, E2F5, EEF1A2, EGFR, EIF4A3, ELL3, EPB41L2, EPB42, EPHA2, ERBB2, ERBB3, ERN1, EXOC1, FANCG, FOXL2, GADD45A, GC, GRIN1, GRPEL1, GSTK1, GSTM3, GUCA1A, H1-5, H2AC18, H2AC20, H2AC25, H2BC26, H2BC9, H4C16, HDAC1, HDAC5, HDAC6, HDAC9, HNRNPF, HSPA1L, HSPA5, ICAM1, IKBKG, IKZF1, ITGB3, ITPR3, KLF4, KPNA2, KPNB1, KPTN, KRT1, KRT14, KRT2, KRT32, KRT5, KRT85, KRT9, L3MBTL1, LCK, LDHA, LIN37, LMO7, LRRFIP2, MAGED1, MAP2K1, MAP2K6, MAP3K1, MAP3K8, MCF2L2, MPO, MS4A5, MTNR1A, MUC13, MUC2, MYBL1, MYBL2, MYCBP, MYH10, MYL11, MYL12A, MYO1A, MYO3B, MYO6, NAT10, NCF1, NEFL, NEK6, NF2, NFKBIA, NHERF2, NONO, NT5DC2, OTUD4, PAK1, PCCB, PDCD6, PGAM5, PGK1, PHF20, PHGDH, PIM2, PKLR, PLEKHA6, PPP3CA, PRDX4, PRDX6, PRKCD, PRTN3, PSAT1, PSMB4, PSMD12, PSTPIP1, RBBP5, RCAN1, RCAN2, RELB, RIBC2, RIPK3, RPL21, RPL23A, RPL27, RPS12, RPS16, RPS18, RPS2, RPS28, RPS6KA5, RXRA, S100A7, SKA1, SLC25A10, SLC25A4, SNX9, SPECC1, SPTAN1, SPTB, SPTSSA, SVIL, SYN1, SYNPO, TAGLN2, TCOF1, TF, TFAP2A, TNFRSF1B, TOB1, TPM1, TRADD, TRAF1, TRIM29, TRPM2, TUBA1C, TUBA4A, TUBB3, TUBB4A, TXN, UBA1, USF1, USP26, USP9Y, VAPB, VAV3, VIM

Column: 42003_2024_6066_MOESM6_ESM.xlsx-PRSS1-gene_symbol
Genes (188): ABLIM1, ACTG1, AGO4, AHCY, AHSG, AKT1, ANKRD2, ANXA1, ANXA2, APOC1, APOH, ARHGAP27, ARHGDIA, ARHGDIG, ASH2L, ATF3, ATXN1, ATXN2L, BCAR3, BCL2, BCL3, C1QC, CACNA2D2, CDC42, CHCHD2, CKB, CP, CTNNA1, CTRB1, CTSG, CYFIP1, CYP11A1, CYP19A1, DAPK3, DDX3X, DDX5, DEFA5, DHRS2, DNAAF10, DNAJB1, DOCK8, EEF1A2, EGFR, EIF4A3, ELL3, EN1, EPHA2, EPOR, ERBB2, ERN1, ETS1, FAM169A, FOSL2, GOLGA6L4, GRPEL1, GSTM3, H2AC18, H2AC20, H2BC21, H2BC9, H4C16, HABP4, HCFC2, HNRNPF, HOXA9, HSPA5, ICAM1, IKBKG, JDP2, JUN, KLK3, KLK5, KPNA2, KPNB1, KRT1, KRT14, KRT15, KRT16, KRT2, KRT32, KRT5, KRT6B, KRT85, KRT9, LCK, LDHA, LLGL1, LLGL2, LRRFIP2, MAF, MAP2K1, MAP3K1, MAP3K8, MAPK9, MAPKAPK5, MCF2L, MCF2L2, MLLT6, MMP26, MMP7, MPL, MPO, MTNR1A, MYCBP, MYH10, MYL12A, MYO1A, MYO3B, MYOD1, NAT10, NCF2, NFKBIA, NGEF, NHERF2, NONO, OR2T6, OR8D2, PAK6, PARD6B, PC, PCCB, PDCD7, PDRG1, PGAM5, PGK1, PHGDH, PHOX2A, PIM2, PKP1, PRDX4, PRDX6, PRSS1, PRTN3, PSMB4, PSMD12, PSTPIP1, RBBP5, RBBP6, RELB, RIPK3, RPL21, RPL23A, RPL27, RPS12, RPS16, RPS18, RPS2, RPS28, RUNX1, S100A7, S100A9, SACK1C, SERPINA1, SERPINB8, SERPIND1, SERTAD4, SETX, SKA1, SLC25A10, SPI1, SPIB, ST18, STOM, SYNPO, TAGLN, TAGLN2, TCHP, TFAP2A, TIAM1, TLN2, TNFRSF1B, TNS3, TPM1, TRADD, TRIM29, TRIP10, TTR, TUBB4A, TXN, UBA1, USP9Y, VAPB, VDR, VEGFA, VIM, WDR5, YBX1, ZBTB21

Column: 42003_2024_6066_MOESM6_ESM.xlsx-TYROBP-gene_symbol
Genes (27): CD3E, CD5, CLEC5A, EGFR, ERBB3, FCRL3, HCST, HLA-G, KIR2DS2, KIR3DS1, KLRC2, KLRC3, KLRC4, KLRD1, KLRK1, LAX1, MICB, NCR2, PAG1, PRLR, PTPN3, RAET1E, SIRPB1, SIT1, TYROBP, ULBP3, ZAP70

Column: 42003_2024_6066_MOESM7_ESM.xlsx-TYROBP-Gene_symbol
Genes (6): CD3E, CD5, FCRL3, HLA-G, LAX1, PRLR

Column: 42003_2024_6066_MOESM7_ESM.xlsx-HIST1H2BF-Gene_symbol
Genes (43): AKT1, ANXA1, AXL, BCL3, BIRC3, CARD14, CARD9, CD3E, CD40, CD5, CD79A, CD8A, CSF3R, CTLA4, CTSG, DDX3X, EPHA2, EPHB2, GSTM3, HDAC7, IL2RB, IL33R, INAVA, ISG15, KIR2DL3, LAX1, MS4A1, MST1R, NFKBIA, NLRC3, NOS2, OTUD4, PRKACA, PRKCQ, RELB, S100A3, S1PR1, TIA1, TNFRSF1B, TRADD, TRAF1, TRAT1, VEGFA

Column: 42003_2024_6066_MOESM7_ESM.xlsx-HIST4H4-Gene_symbol
Genes (19): AKT1, ANXA1, ATG5, BCL3, CTSG, CXCR2, DDX3X, DHX58, EPHA2, ITGB3, KLF4, NFKBIA, OTUD4, RELB, S100A7, SNX9, TNFRSF1B, TRADD, TRAF1

Column: 42003_2024_6066_MOESM8_ESM.xlsx-nodes_in_connected_nw-Unnamed_2
Genes (460): A2M, ABCC8, ABCD1, ABCD2, ABL1, ACKR2, ACKR3, ACKR4, ACVRL1, ADCYAP1, ADORA2B, ADRA2A, AGT, AIF1, AIRE, AKAP12, AKAP8, ALOX5, ANXA1, APOA1, APOD, APP, APPL1, AREG, ARHGEF2, ARID5A, ARNT, ARRB1, ARRB2, ASB1, ATF4, ATG12, ATG5, AXL, AZU1, B2M, BCL10, BCL3, BCL6, BDNF, BGN, BID, BIRC7, BMP1, BMP2, BMP4, BMPR1B, BMPR2, BRCA1, BTK, C1QBP, C3, C3AR1, C5, C5AR1, C5AR2, CADM4, CARD11, CARD9, CASP3, CASP4, CASP8, CAV1, CCDC88A, CCDC88B, CCL2, CCL21, CCL7, CCR2, CCR5, CCR8, CD28, CD2AP, CD34, CD36, CD3E, CD40, CD44, CD46, CD47, CD74, CD81, CDH3, CDH5, CEBPB, CEBPG, CFLAR, CHRDL1, CHRNA7, CHUK, CLU, CMKLR1, CMTM3, CNOT7, CNTFR, COPS5, CRLF1, CRLF2, CRYBA1, CSF1, CSF1R, CSF2, CSF2RA, CSF2RB, CSF3R, CSK, CTF1, CUL3, CXCL10, CXCL12, CXCL8, CXCR2, CXCR5, CYBA, CYBB, CYLD, DAB2IP, DDIT3, DDX3X, DDX56, DEFB1, DHX36, DICER1, DLL1, EBI3, ECM1, EDN1, EFNA5, EIF2AK2, EIF2AK3, ELANE, ELF4, ENG, EPHA2, EPHB2, EPOR, ERAP1, ERBIN, EZH2, EZR, F2, F2R, F2RL1, F3, FADD, FASLG, FCER1G, FCGR2B, FFAR1, FFAR2, FFAR3, FGF2, FGR, FLOT1, FLT3, FLT3LG, FLT4, FN1, FURIN, FZD4, GAS6, GATA4, GDF10, GDF11, GDF9, GHR, GIGYF2, GIT1, GLMN, GPS2, GRB2, GRN, GSTP1, HDAC2, HDAC7, HGF, HK1, HLA-DPA1, HLA-F, HLA-G, HMGB2, HOMER2, HOMER3, HRAS, HSP90AA1, HSP90AB1, HSPB1, IFI16, IFNA1, IFNAR2, IFNGR2, IL12A, IL12RB1, IL15RA, IL16, IL17RD, IL18, IL18RAP, IL1A, IL1B, IL1R1, IL1R2, IL1RAP, IL1RN, IL23R, IL27RA, IL2RB, IL2RG, IL3, IL32, IL33, IL33R, IL36RN, IL4, IL4R, IL5RA, IL6, IL6R, IL6ST, IL7R, INHA, INHBA, INHBB, INPP5D, INS, IRAK1, IRAK2, IRAK3, IRAK4, IRF1, IRF3, IRF4, IRF5, IRF7, IRF8, ISL1, ITCH, ITGA4, ITGB3, ITK, JAK2, KAT2A, KIT, KITLG, KLF2, KLF4, KLHL20, KLHL22, LAG3, LAPTM5, LEFTY2, LEP, LIFR, LITAF, LPL, LTA, LTB, LTBP1, LTBP3, LTBP4, LTF, LURAP1, LY9, MACIR, MAP2K5, MAPK11, MAPK13, MAPK7, MAPK9, MAPKAPK2, MBP, MDK, MEFV, MERTK, MIF, MPL, MYB, MYD88, NBL1, NDFIP1, NDRG2, NFKB1, NFKBIL1, NLRP2, NMB, NMI, NOD1, NOD2, NOG, NOL3, NOS2, NPLOC4, NR1H2, NR1H3, NR1H4, OSMR, OTUD4, P2RX7, PAEP, PAFAH1B1, PANX1, PARK7, PDE4B, PELI1, PELI3, PIK3CD, PIK3CG, PIK3R1, PLA2G10, PLA2G1B, PLCB1, PLCG1, PLCG2, PLP2, PML, PNP, POLR3C, POLR3D, POLR3F, POU2F2, PRG2, PRKCQ, PRKCZ, PRKD2, PRKN, PRLR, PRNP, PSEN1, PSG9, PTAFR, PTGS2, PTPN2, PTPN22, PTPN6, PTPRC, PTPRJ, PYCARD, RAB1A, RAB2B, RABGEF1, RAC1, RASGRP1, RELA, RELB, RFTN1, RIGI, RIOK3, RIPK2, RNF185, RNF41, ROBO1, ROCK2, RORA, RPS6KA5, RUNX1, S100A13, SASH3, SCRIB, SELENOS, SEMA7A, SERPINB1, SERPINE1, SERPINF2, SH2B3, SHARPIN, SIRPA, SIRT1, SLC7A5, SLIT2, SLIT3, SMAD3, SMAD6, SMURF1, SNX6, SORL1, SPATA2, SPHK1, SPP1, SPRED1, SPRED2, SPTBN1, SRC, STAP1, STAT1, STAT2, STAT3, STAT5B, SYK, SYT11, TAF9, TANK, TBK1, TCAP, TGFB1, TGFB2, TGFB3, TGFBR1, TGFBR3, TGFBRAP1, THBS1, TIA1, TICAM2, TIMP1, TIRAP, TLE5, TLR1, TLR2, TLR3, TLR4, TLR9, TMSB4X, TNF, TNFRSF1A, TNFRSF1B, TNFRSF21, TNFSF10, TNFSF12, TNFSF13, TNFSF14, TOLLIP, TOMM70, TRADD, TRAF1, TRAF2, TRAF3IP3, TRAF4, TRAF5, TRAF6, TRAIP, TRAP1, TRIM27, TRIM32, TRIM37, TRIM6, TRIP6, TSKU, TTLL12, TWIST1, TWSG1, UBE2K, UFD1, USP15, VEGFA, VEGFD, VRK2, VSIG4, VSIR, WFIKKN1, WFIKKN2, WNT1, WNT2B, WNT5B, WNT7A, XIAP, YARS1, ZBP1, ZBTB7B, ZC3HAV1, ZFP36, ZP3
